Gene lists read by software from the paper's tables and supplementary files (Rummagene). Names were converted to human gene symbols, whatever the organism studied; row order is not kept.

Genes (438): UQCRB CYTH3 SLC28A1 COLQ RAB11B CHD2 FAM20B SLC17A2 CACNB1 MDH2 CASK KCNE1 RAB9A PRKG2 ATP5PO TERF1 PTPRB TBCA GABARAPL2 CYP3A5 TCEA1 ABCC10 FAM168A GALE MBNL1 ARMCX6 OLFML1 GNGT1 TBXT STAT5B SULT4A1 PSMB8 ZNF134 CAMK2B ENTPD5 NFATC2IP SATB1 IGFBP5 PTPRA SLC12A2 SLC25A1 TRIM26 TRAPPC12 CDC50B VTI1B FADD RHAG SLC6A7 DYRK2 ENTPD2 HPS1 PON3 EIF3K RASSF7 SDHC ISCU YWHAE ZC3H4 PIP5K1A UTP14C OGG1 ARID3A TUB HPX AHCY CETN2 OPLAH TDRD7 USP13 C5orf15 DHPS SFPQ SYN1 TRIM23 RAD50 CCL5 CETN3 HTR1E SGCE LDOC1 INSM1 PDZRN3 TP53I11 AGFG2 NDUFC1 TLX2 NCSTN ZKSCAN5 PSMD10 LBR OASL C14orf132 MRPL40 RAB2A CTAG2 UBE2E3 PTPN3 WWC1 TAF1 CCL27 HAGH MNAT1 PPP3CB ACAA1 NEK7 AMELX DEPDC5 ADIPOR2 PRORP EPHX1 CBX7 HMGN1 CBR4 MLH3 ARHGAP32 ZDHHC3 GNPAT BST2 ATXN3 GNPDA1 CREB3L1 FDPS TTC3 AKR7A2 TRAF3IP3 LEPROT GLB1 FADS1 PCDHB11 WDR45 ZBTB25 FTO ZNF44 BNIP2 XPO7 CTNNA2 FST PKN2 PIGC NDUFS3 TUBGCP3 MAOA TANK PTGER3 TEKT2 NAAA HIPK2 HBE1 CRX RBP3 PIGH MITF BMP10 THRA TRIM52 GPM6B BMAL1 EAPP SLC5A6 PSMD9 ABCF3 CFLAR ZBTB17 PPP1R7 RABGAP1L TAX1BP1 CAMK4 MFAP1 NBEAL2 IRF3 GLS ARHGEF9 NFATC4 GPR135 FABP2 THOC2 IL15 IQGAP2 TMEM243 AFDN CSDC2 NFIB LRP1 MLH1 CD44 LAMA2 TMEM59 ADH5 MTUS2 NDUFAF1 AOPEP BLTP2 PROP1 NR2F2 FBLN1 ZNF174 PRKCB TUBGCP2 CDH16 PDLIM5 PPFIBP2 GFRA3 CHRNA4 FMOD SNX17 TYR RIN1 BRD8 CHD5 ELK1 NAT1 PFAS COL4A5 TERT PMP2 KRR1 MPPE1 RHOBTB1 PDE2A FADS2 NFATC3 OLFM1 MICU1 NR1H2 CLCN4 HIRIP3 ICA1 ALG13 DDHD2 LSM14A ESD CCR2 CDC34 RO60 CCPG1 CBY1 KPNA6 SYNPO AMH TNPO2 METTL13 RRAGA DCP2 PDIA6 ATP5MC2 ZNHIT3 TNPO3 GCSH NOTCH2 MAPKAPK3 PTGDR UBAC1 EIF3M CSNK1A1 NDN MAP3K11 TFDP1 TRIM2 S1PR2 LBP APOBEC3G H1-10 NRG1 FBXO21 PSMB2 MRPL12 NDUFV1 CAPN2 GOLGA3 CEP68 BRD3 MYH15 ABCF2 SRY TNFSF4 CALCA CDC23 ARHGEF6 AP1G1 PEX1 RORC ADD3 TDRD3 WIPF2 DLG3 CCL7 BAZ1B USP33 DYRK4 HLA-DQB1 HAVCR1 PPID PNPLA4 PRKAG1 GORASP1 POU6F1 HMGN3 SHBG GPX4 MRPS18B HADHA PTPN1 RAC1 BET1 NEFL GRHPR HSD17B4 NEDD4 CITED2 LEPR CCL18 HLA-E IFT25 UPF3A CDC42EP4 LRRC8B MFN1 STX16 COX7A2 SMAD3 AMHR2 MRPL33 NDUFS4 DAAM1 SEC24C CDK5R1 ADCY1 TMC6 CBX1 PDIA4 NR0B1 EPM2AIP1 OXT EIF4EBP2 NUMA1 CFDP1 ZKSCAN1 ADRA2A ABCC4 CIRBP LIPA CBX5 ALDH9A1 GAD2 CCL22 PURA ATP11A GPR19 PTPN7 ECH1 PFKFB3 LILRB5 CYP17A1 MAPK10 TCF7L2 RBMXL2 PSIP1 TRIM13 HOXA9 HLTF IFT38 EPS8 ANXA7 MED21 ERP29 PRKCE GTF3C2 CTCF RUBCN SERPINF2 GSTM5 CCDC22 PRUNE1 SLC26A3 MTCP1 EIF2S3 SPAM1 SLC37A4 TFEC ABCA1 EIF3J LGMN IL7R RTL8C BRD1 PATZ1 UROD SLITRK3 ENOSF1 TSPYL1 POU2F2 EIF3H GSTT1 USP9X CYP4A11 EHBP1 TRPC1 N4BP3 SMPD1 ABR SNX1 TSG101 TBCD PEX14 ZNF37A DHRS7 VAT1 WIPI2 VEZF1 RPS6KA2 SNUPN TRAF5 AIF1 CRHR1 ERGIC3 CETP CMA1 TCF20 PSMA4 ZNF76 XDH CELF1 OGA RPS4Y1 ZBTB14 HARS1 CXADR SORBS2 SEC22B KIF3B NREP CALM1 RBPMS ATP2A1 PTPRO KIFC1 ATR CYP3A4
Column: pmed.0030169.sd001.xls-Cervix-500genes-Gene_Symbol
Caption: lowest variability. The 500 genes with the lowest p-values were selected from fundus ( **Dataset S1**)  Cervix: Selected Genes(565 KB XLS)  Click here for additional data file

Genes (428): HTR1E LILRB5 NREP SYNPO MYH15 CMC4 DAZ3 ISCU RTL8C PSMD10 CACNB1 TNPO3 FBLN1 CAMK4 MNAT1 TMEM59 CDC50B MAPK10 BST2 SDHC AFDN MAOA NAT1 OLFML1 HAGH PTPRB XDH C5orf15 TSPYL1 RPS4Y1 MAP3K11 CRHR1 CSDC2 LRP1 SLC25A1 USP9X MITF CDC42EP4 PPFIBP2 RAB2A CDK5R1 LIPA RBPMS LZTS3 FADS2 GORASP1 TFEC CIRBP SLC28A1 KIF3B NOTCH2 UTP14A LOC124903372 ZBTB14 VTI1B SRY CHD5 CYP17A1 NCSTN FST CDC34 BRD1 PRKAG1 APOBEC3F SNX1 NDN TSG101 YWHAE ZKSCAN1 KCNE1 XPO7 TRAF3IP3 PEX14 KRR1 ENTPD2 OCEL1 HAVCR1 PMP2 HSD17B4 GNPAT GLS SHBG UBE2E3 CDH16 PKN2 CTAG2 PDLIM5 CAPN2 PROP1 CXADR LBR CETN2 ABCA1 SLC26A3 DHRS7 RRAGA PSMB2 POU2F2 DLG3 SLC12A2 PURA PPP3CB CETN3 TLX2 TANK AMHR2 NFIB KPNA6 BET1 ARMCX6 HIRIP3 HARS1 BLTP2 CMA1 CASK TRIM52 ESD CCL22 TCEA1 SLITRK3 ADCY1 PSMA4 CELF1 ATP2A1 ARHGEF9 DYRK4 EIF3J GPM6B CYP3A5 PCDHB11 TBXT NDUFAF1 MLH3 TBCA RAB9A CBX7 RIN1 ABR NDUFC1 PIGC SGCE CYP4A11 MED21 TRIM23 ZNF391 WIPI2 ABCC10 TMT1A UBAC1 NEK7 GPX4 EAPP ARHGEF6 ZKSCAN5 OLFM1 TMEM109 N4BP3 PRUNE1 AP1G1 CRACDL TP53I11 SFPQ PTGER3 OPLAH HOXA9 TAX1BP1 SLC17A2 ATP11A PDE2A FMOD TDRD7 ECH1 CHD2 OGA MRPL40 RABGAP1L CBLIF HADHA HIPK2 HPS1 MFAP1 CRX IL7R ATP5MC2 EIF3H SORBS2 FADD TYR BMAL1 BAZ1B ABCF3 AMH COL4A5 SATB1 CREB3L1 PFAS NFATC4 TCF20 POU6F1 RASSF7 PIGH GALE SLC6A7 HBG2 SEC24C GAD2 ZBTB25 SMPD1 HLTF GTF3C2 CITED2 TRIM2 FTO ENOSF1 TMC6 THRA CBY1 BRD3 NFATC2IP ZBTB17 TCF7L2 CD44 VEZF1 GLB1 ANXA7 CEP68 DENND3 GNGT1 LGMN AGFG2 ABCF2 RAD50 ADIPOR2 PFKFB3 ZNF76 RPS6KA2 GOLGA3 WWC1 PNPLA4 CBX5 RAB11B TERT SERPINF2 EIF3M FDPS GNPDA1 PMS2 PRKCE STX16 OGG1 TRAPPC12 CFDP1 LRRC8B JAKMIP2 CBX1 DCP2 TEKT2 ARHGAP32 TUBGCP3 NR1H2 WIPF2 CHRNA4 RORC TTC3 TUB IGFBP5 PIP5K1A HMGN3 ALDH9A1 PTPRO OASL LOC730098 ARID3A RUBCN USP33 ZNF37A INSM1 VAT1 DEPDC5 ABCC4 IL15 PPP1R7 WDR45 DAAM1 MFN1 AHCY EPS8 CALCA RHAG MPPE1 KCNRG SEPTIN8 CBR4 TNFSF4 NEDD4 RO60 OXT ATR NDUFS4 FABP2 RHOBTB1 TBCD PTPRA FAM168A STAT5B GRHPR TFDP1 IFT38 PDIA6 TMEM243 TERF1 SNUPN AOPEP CYTH3 UBXN1 CDC23 HPX CETP SEPTIN11 TRPC1 CLCN4 FADS1 ZDHHC3 PDIA4 NR2F2 SLC5A6 NUMA1 PEBP1 TCF25 DYRK2 ADD3 GSTM5 MTUS2 PDZRN3 MLH1 ZC3H14 SMAD3 CCDC22 GPR19 GPR135 BRD8 RBMXL2 PTPN7 ERGIC3 UQCRB IFT25 BMP10 TUBGCP2 FBXO21 ELK1 DHPS TAF1 LDOC1 SULT4A1 ICA1 LBP THOC2 DDHD2 CTNNA2 SNX17 EIF3K TNPO2 ZNF174 ATXN3 PATZ1 PRORP METTL13 UROD SLC37A4 UPF3A MICU1 IRF3 ADH5 GFRA3 COX7A2 ADRA2A DRC3 PTGDR CYP3A4 PTPN1 PTPN3 CCL7 RAC1 NAAA MAPKAPK3 EHBP1 NR0B1 NDUFV1 SPAM1 RAB4A ACAA1 USP13 MDH2 SYN1 FAM20B TRAF5 EIF4EBP2 NFATC3 PRKCB PPID H1-10 CAMK2B CSNK1A1 PON3 AMELX PEX1 LEPR TNFSF13 NRG1 PSMD9 EPHX1 ZNF44 MBNL1 PTPMT1 LAMA2 EIF2S3 CFLAR PRKG2 CTCF TDRD3 ERP29 GABARAPL2 BNIP2 PSIP1 IQGAP2 ALG13 ENTPD5 AKR7A2
Column: pmed.0030169.sd001.xls-Cervix-500genes-Ensembl
Caption: lowest variability. The 500 genes with the lowest p-values were selected from fundus ( **Dataset S1**)  Cervix: Selected Genes(565 KB XLS)  Click here for additional data file

Genes (424): CREB3L1 ADRA2A EPHX1 SEC24C NFKBIL1 F7 LIMK2 PLXNB3 MAT2A COL4A5 APC NUP214 B3GNT6 MLH3 PARP2 JPT2 FGF8 TENT4A FGFR2 CYB5A UBAC1 NTSR2 PTPRM POU2F3 TAGLN2 SMO SET CDC20 FCER2 ADCY3 ATP6V0A1 EXPH5 CSNK1A1 ALDH1A2 IL13RA1 NECAB3 CALCRL TERT CAMSAP1 SENP6 ATG13 SLC16A3 ETFB PHYH RAMP3 GNAT1 TSC2 VKORC1 NEK4 MGAT1 ETHE1 SLC29A2 UPF3A ATG4A COX7B GALE KIR3DL3 SELENBP1 BCAP29 IFI6 PPM1A KCNJ3 CDA ATP5PO SBNO2 LIF ACOT13 CRABP2 ADD3 GTF2F1 ITGA10 APOM KCNK3 H2AP CACNA1F UBE3B PCBP4 SSTR3 LAS1L MCF2 FBXL4 ADD1 SNRNP200 ECHS1 RAD52 SPOCK2 CD40 PEX5 GPR18 HS3ST1 CPSF1 RASA1 AK1 RPS6KA3 MPPED2 ZNF44 CARTPT SLC4A4 DAAM1 CEBPD UBTF SCARB1 AP1B1 AKAP4 RASGRP3 MMP11 SP110 TNFRSF25 ANKMY2 RAB5B CDC42EP4 INSIG1 PRMT2 ATP2B2 MDH2 SLC2A1 MYBL1 DEPP1 MSH5 FGF7 LDHB ZNF263 OAS2 LILRB5 ERCC5 TP53BP2 GPR161 ARHGAP25 TACR2 MAN1A2 MTMR2 STAT4 DTX4 ZBTB25 DLG5 PLA2G2A POMC PRKAR1B TNFRSF11A CDON AKR1C3 THAP12 MEIS1 KIF11 NFATC3 POLG2 SLC6A8 RAB4A SRSF6 PDPN ARAP2 LRP4 NDUFB3 PVALB JAG1 ZNF473 MBOAT7 SLC25A1 NEO1 PSMD9 APOBEC3C GDF11 HIPK2 LSAMP APOB PRKCB PSEN1 STK35 MED22 IFRD1 KLF7 GSTA4 MTSS1 CAMKK2 AZIN1 RAB29 ABCF2 WT1 SP4 CCNH GSR URB1 ZNF174 ACTA1 ADA SRSF3 FBL ATXN10 HLF SYP SEC13 ERI3 HMGN1 RNASE4 AVPR1B IGSF6 NEFM NCOA1 CLDN9 SRD5A1 BMERB1 PLK3 CKMT1A HNRNPA3 MAPK9 HSD17B4 CCR5 ALPK3 COL6A1 PYGM CEP68 PAX3 GLI3 CUX2 EPM2A AGGF1 LYPLA2 NFIX N4BP2L2 LGALS8 BIN1 KRT12 SERPINE1 MECP2 PAX7 CCL25 ART4 SPINT1 FASLG VEZF1 ADGRE1 PTPN6 FLT3 NMT1 PDE4DIP EPB41 SH3BGR EIF3E HYAL3 COG2 PNISR ATM ZIC1 NEFL RBCK1 XPA SLC35E2B LY75 CNOT8 PRP4K MT3 CDK12 C1orf21 ARMCX6 NSFL1C NR2C2 SNW1 TULP3 FASTKD2 ECM2 ABI2 CASP9 CTRC EIF1AX ADRA1A DDX10 RO60 NAE1 SETD2 CFDP1 WASF1 CTSV SEPHS1 DIAPH1 KCNH1 AEBP1 CYP17A1 MYL1 PDE1A SCGB1D1 CCDC88C STAT5B EIF3H TIA1 AP3S2 HOXD4 U2SURP AGAP2 NFATC4 GTF2E2 SH2B3 FBN2 HPS1 RGS2 APOBEC3B GNB3 RUSC1 THOC2 TNIP1 BRINP3 CCRL2 ZNF549 RNASEH1 INPP4A REV3L TXNL4A PRPS2 MTCL1 GOLGA1 NFATC2IP MVD SLIT2 DCT RLBP1 IQSEC3 FTO MAGEB3 PPP1R11 DPM2 SAXO6 IK MED6 AXIN1 GRK3 PHKG2 PMS1 FOXN3 LY86 DMAC2L E2F6 ZKSCAN7 TMC6 HDAC4 AZGP1 NCF4 BTN3A2 COL4A6 CDC42EP2 LDOC1 CACNB2 CDK16 NR1H2 USP13 TFAP2B PDGFRA ABCF3 ISCU PCNX1 ADRA1D STON1 EPHB4 ADH1C IFFO1 DDX5 GPR45 ELF5 SERPINE2 SNX1 BIK SETBP1 PSG3 SHC3 TSHR GPD2 CASP10 CUL3 ADAM22 PCDHGB7 CCS TRAPPC12 SMAD3 FARP2 DIAPH2 SEMG2 PAFAH2 NR0B2 FZD2 CAMK2G DUSP2 CLCN5 TCL1A BDNF RRH HSPA6 SSBP1 ZC3HAV1 PIGA CTSD SLA PAX2 ANKRD26 LPIN2 ATXN1 CTSL USP5 RAMP2 CD3D GAPDHS GRIP2 TGFB3 KCNC3 SORD MRPL40 NAB1 MMP17 ENG DXO ACADM MTDH FSHB UBOX5 LAT PDE8A PIM1 ASCC2 SATB1 TRAF1 SMPDL3B EIF3A PMVK APLP1 UROD FAM171A1 TBC1D5
Column: pmed.0030169.sd003.xls-LS-ref-Gene_Symbol
Caption: selected from fundus ( Dataset S1), lower segment ( Dataset S2), and cervix ( **Dataset S3**)  Lower Segment: Selected(574 KB XLS)  Click here for additional data file

Genes (417): USP5 BTN3A2 PAX3 ACKR2 SORD POU2F3 HSPA6 AVPR1B PSMD9 LAS1L UROD BRINP3 STON1-GTF2A1L NEK4 ATXN1 AKAP4 INTS10 HDAC4 U2SURP ATP6V0A1 ARHGAP25 PEX5 TRAF1 RASA1 SENP6 SCARB1 MMP11 HLF SLC4A4 UBTF SEC24C PAX7 EIF3A ANAPC15 CD3D SMO STAT5B KCNH1 ATP2B2 CNOT8 COX7B PRP4K NADK UBOX5 CDON CACNB2 KLF7 APOB SPINT1 ADRA1A FTO ZNF473 GRK3 ZNF263 ETHE1 TFAP2B C1orf21 BDNF GTF2F1 JAG1 ADA RAB4A LGALS8 MTDH SET EIF1AX BIN1 CSNK1A1 B4GAT1 SLC25A1 CYB5A STAT4 PLEKHG5 TCL1A SEPHS1 TNIP1 GDF11 RRH MYT1 ERI3 SCGB1D1 ISCU RAB5B GALE VEZF1 SP4 KIF11 SEMG2 TNFRSF11A NINL GRIP2 ADRA1D PAX2 PRKCB MECP2 ANKRD26 DDX5 FLT3 NECAB3 NDUFB3 MAPK9 USP13 ATM LARP1 UBE3B MTERF4 FCER2 OAS2 MDH2 SH3BGR TP53BP2 GTF2E2 ATG4A PPM1A AGGF1 EPHB4 GPR45 SLC2A1 AK1 CDC42EP2 MAT2A RAMP2 EPHX1 PMVK ALDH1A2 NTSR2 SRSF3 ACAN CRAMP1 RNASEH1 SLC29A2 CEP164 FGF8 APC LRP4 RAD52 NFIX ADH1B NCOA1 PDE4DIP HS3ST1 PSEN1 PDPN ABCF3 MED22 RAMP3 PRMT2 ASCC2 CREB3L1 TSHR EIF3H GPR18 HYAL3 CAMK2G NAB1 MAN1A2 SNW1 GNB3 FASTKD2 MPPED2 CACNA1F SETBP1 ERICH1 WASF1 AXIN1 SATB1 PHKG2 MBOAT7 CDC20 MTMR2 CDK16 MTSS1 VKORC1 TXNL4A CD40 TULP3 KCNJ3 ZIC1 EPM2A MED6 NFATC3 NUP214 POMC PTPN6 ABI2 FSHB IK VPS35L RLBP1 PLA2G2A IFRD1 ZC3HAV1 PTPRM ZKSCAN7 EPB41 ETFB APOBEC3B GSR IFI6 BIK NEO1 GLI3 SSBP1 KMT2D TERT HIPK2 SRD5A1 FBXL4 CAMSAP1 FGFR2 CCNH AKR1C3 ADD3 PAFAH2 SH2B3 ZNF549 GOLGA8A CDK12 WT1 LDHB SLIT2 FBN2 CLCN5 ATG13 E2F6 DIAPH1 MAGEB3 PDGFRA SNRNP200 ARMCX6 LIF ZNF44 PCNX1 SERPINE1 SLC6A8 MCF2 CFDP1 MYL1 TSC2 FARP2 AZIN1 THAP12 ZBTB25 LY75 REV3L CTSD SMAD3 LIMK2 TMT1A SNX1 FASLG CDC42EP4 NCF4 CTSL KCNK3 CASP9 CDA ACADM GAPDHS ACTA1 CYP17A1 EIF3E NR2C2 PHYH RAB29 ENG SERPINE2 COL4A5 SHC3 CTSV NR0B2 RBCK1 NAE1 AEBP1 AGAP2 CPSF1 PRPS2 DPM2 DUSP2 SPOCK2 IFFO1 LY86 PDE8A MGAT1 COL4A6 FOXG1 COG2 ECM2 GSTA4 FGF7 BCAP29 DCT APLP1 PMS1 ALPK3 NOP2 NR1H2 PIGA ADCY3 MRPL40 ABCF2 SNRPN MEIS1 MYBL1 GPR161 HPS1 DMAC2L NFATC4 TGFB3 MMP17 HSD17B4 MLH3 IGSF6 NSFL1C ARAP2 RASGRP3 SLA KRT12 INSIG1 SMPDL3B SLC16A3 ADRA2A CEP68 FZD2 CALCRL FBL TRAPPC12 ADGRE1 PCDHGA2 UPF3A CUX2 PDE1A SELENBP1 ITGA10 EXPH5 TENT4A SRSF6 GOLGA1 KCNC3 PYGM PCBP4 DTX4 FOXN3 ADD1 MTCL1 NFATC2IP NEFM LSAMP NMT1 PLXNB3 LDOC1 GNAT1 INPP4A COL6A1 RUSC1 ISG20L2 CENPS DDX10 CCS H2AP SEC13 SETD2 HOXD4 PIM1 ECHS1 ANKMY2 DAAM1 XPA ELF5 LYPLA2 LILRB5 TMC6 ART4 CCL25 PARP2 AZGP1 KIR2DL1 RO60 ACOT13 AP1B1 MT3 TACR2 PLK3 IL13RA1 LPIN2 SBNO2 RGS2 DLG5 ERCC5 DEPP1 DIAPH2 STK35 UBAC1 F7 SYP CRABP2 PVALB CASP10 CUL3 TIA1 CAMKK2 CTRC HNRNPA3 SP110 THOC2 ZNF174 ADAM22 AP3S2 GPD2 BMERB1 PNISR MVD CARTPT ATXN10 RPS6KA3 TBC1D5 SAXO6
Column: pmed.0030169.sd003.xls-LS-ref-Ensembl
Caption: selected from fundus ( Dataset S1), lower segment ( Dataset S2), and cervix ( **Dataset S3**)  Lower Segment: Selected(574 KB XLS)  Click here for additional data file

Genes (417): OLFML1 IRF1 PAX2 PSMB4 IRGC CLEC4M PPP2R1B RIF1 ADAMTSL2 KYNU KYAT1 EFNA4 COX7B TUB MXD4 CDC14B B3GAT3 ADRA1A NDUFA6 IRF5 HOXA9 THOC2 APOE RXRA BANF1 FPGS DAO MYL2 C1orf21 GALK1 SDR39U1 KIAA0753 EFR3B RHOBTB3 DTNA LMO7 MRPL12 EPYC CASP9 VWA5A OVOL2 PTPRJ HOXA5 DDC GABRR2 WDR82 BAX ZFP36L1 H2AC12 VILL SPINK5 SLC22A6 IL32 KRT17 PDCD2 NAIP MCC RFX2 COL9A1 PDE4A SLC28A1 SETDB1 FCGR3A ADRA1D APOM PHF20 TOP3B PSD ARHGDIG PRM2 TBC1D12 VIPR1 MTMR2 AMHR2 GATD3 TRA ZNF593 SLC15A2 ADAM12 TLN2 GZMM LPIN2 NEFM WIPF1 GIMAP5 NRXN2 LEPR CEACAM3 KRT10 BAAT SLC22A14 H2AC11 CDH17 PRSS16 ABCC8 RIPOR2 N4BP3 TGM1 RASGRP3 PHLPP2 GUCA1A COX7A2 CXCR5 PDE10A MT1G NDRG4 ZBTB25 TOP3A ATP2A1 INSL3 ZNHIT3 PHTF2 GSTT2 PAFAH1B1 UCN STXBP5L WNT8B ATP2B2 PHKG2 ERGIC3 APEX1 CADM1 OTC BAK1 TCOF1 PDIA6 MMP14 POLR2J CCR7 PIGC BCAS1 IL2RG COL11A2 IKBKE SETBP1 ZNF799 RUNX1 AQP7 TMEM115 PPP1R3A EXO1 N4BP2L1 ELF5 KIF3B VGLL1 RPA1 EXOSC9 KLRD1 CR2 PIK3C2G PFKFB3 ZNF324 TAF12 ZNF263 FBXL5 MPHOSPH8 NAALADL1 TWF2 CAD PIGK SPTA1 PIAS2 EML1 NCOA6 PLP1 ERLIN1 CASP6 ACVR1B GPR3 ZMYND10 CLK3 SMPDL3B STK11 ADAM7 PRSS12 JTB RALGDS CCR5 POMC RPUSD2 TP63 UGT2B11 IGFBP5 COG7 ANKLE2 FGD1 TRIM13 MAP2K7 TYR FARP1 ZNF76 ZBTB17 CHAD FBXL14 ZFR2 MED12 SRR PRSS22 IFNA4 DZIP3 THRA AGFG2 ZNF169 PAPPA2 PPP5C ACP3 PITPNA ABCD2 KCNS3 ITGA9 ZNF264 HNRNPL DPYS DNPH1 CDC6 RNF113A CASP10 KLK6 VAV1 TRPC1 NFATC2IP SCN2A MYL4 COG4 EIF2S1 LETMD1 KAT8 ATP6V0A1 MPPE1 TGFBRAP1 KIAA0930 PRKCD TBX2 STX11 P4HA1 MMD EDNRB CDON MAPKAPK3 GM2A FGF12 KCNQ2 C2CD2 TNIP1 NTSR2 CPSF4 RASGRP2 SORL1 MYL5 HLF STK16 NEMF GPKOW CDK17 GYG2 MCCC2 CLDN9 POLB NEUROG3 SLC22A1 HSPBP1 ALDH6A1 CACNA2D2 MBTPS1 CASK CCR6 SH3BP1 CLPP PHB2 CDK4 CRX CYP2E1 NPFF AIF1 SLC12A2 CTRL MC1R ARSD INSIG1 NPHS1 RPS15A PITPNM1 TREH PIGH UBE2D2 PLPPR4 KEAP1 CRHR2 LCOR GLRA3 APBA2 MYB CCDC85B MAN2A1 PIGA EMD SSRP1 ETV5 CD3E IVNS1ABP PTPRG CLCNKA RIPK2 SNED1 POU1F1 DNAH7 GATA2 SPDEF PLCB4 POLR2C FGF9 PDYN MUC3A FCGBP DDIT3 HAP1 ANKRD26 SPP2 CCNF POLR2G SYK GNAO1 ALDH4A1 KIF2A PRKCA KIF17 SNTB2 LTA S100A4 EVI2B CEP170B GTPBP1 IRAG2 CYP1A2 CCNA2 NRF1 HESX1 EIF1AY GH2 PTPN4 EIF3I SP100 GMFG ACOT13 PPP6R2 CARM1 COCH VEGFC VGF SLC7A4 RAD9A METTL1 ZKSCAN8 AMMECR1 RO60 CPA2 ANKRD17 IFRD2 UHRF2 NR5A1 KHK KLK8 ARID3A CCR8 TREX2 HHLA1 GALE RAB1A MMP25 NVL RASGRF1 MLXIP MTX1 DTNB SERPINB7 DBN1 ALAD MTREX MAGEB4 STK39 PCYT1B MATN4 F2RL1 ZFR NFAT5 CALR CXCL8 HSD17B10 CASP1 CRYBG3 INHA RRAGB GCNT1 H2BC15 RBM17 IGFBP2 FBXW10B SH3GL1 FARP2 CLDN14 PTPN6 JRK DCBLD2 MYOM1 NT5C2 CTCF F9 NUMA1 NF1 GNPDA1 SEC16A CEMIP ZMYND8 B3GALNT1 OPRM1 UGT2B7 CNTN5
Column: pmed.0030169.sd002.xls-FU-ref-Gene_Symbol
Caption: with the lowest p-values were selected from fundus ( Dataset S1), lower segment ( **Dataset S2**)  Fundus: Selected Genes(558 KB XLS)  Click here for additional data file

Genes (407): PIGA COX7B KYNU POU1F1 CACNA2D2 GABRR2 F9 FBXL5 CHAD CLDN14 RXRA YJU2 PIGH CCR8 PIGK ADAM7 HOXA5 SPINK5 MTREX NR5A1 PHLPP2 CEMIP SSRP1 C2CD2 DZIP3 TUB IRGC BAK1 ALDH6A1 CASP10 CLCNKA ZFR2 PITPNA MT1G CEACAM3 PRPH2 NVL PRKCD KAT8 ZMYND10 SH3BP1 ZNF264 PAPPA2 ADRA1A CD3E CDON MXD4 NAALADL1 SLC28A1 EIF1AY FARP1 NF1 HYAL3 PDIA2 UGT2B7 KIF3B MED12 RFX2 COX7A2 SPTA1 APOE POLR2C WIPF1 DTNB IL32 DAO KIAA0753 SNTB2 NDUFA6 VAV1 LEPR CXCR1 ABCD2 SEC16A CCNA2 CDK17 N4BP2L1 OTC PAX2 DBN1 ADAMTSL2 NPFF RUNX1 CLEC4M HSD17B10 EXO1 THOC2 CAD FGD1 GATD3 NUMA1 ABCC8 POLB PRM2 WSCD2 UHRF2 ZNF263 JTB TP63 VGF NFAT5 SECISBP2L PHKG2 SLC12A2 BANF1 KLK6 ANKRD17 RALGDS FAM110B BAX B3GALNT1 PRSS22 SYK POLR2G CASP6 MTMR2 DNPH1 HOXA9 MLXIP UBE2D2 CYP1A2 GM2A SYF2 PDYN CLPP GNAO1 MYOM1 KRT10 TGFBRAP1 PITPNM1 LMO7 NEUROG3 ITGA9 CXCR5 SRR PHTF2 KEAP1 ACOT13 TCOF1 RAD9A PLPPR4 IRAG2 PFKFB3 RO60 POMC LPIN2 INHA CALR CRX GSTT2B NCOA6 CDH17 NOC2L ZKSCAN8 TAF12 PPP2R1B RBM17 ZFP36L1 COCH PHF20 GIMAP5 CEP250 CLK3 CPSF4 FGF9 C5orf22 STK39 KCNS3 MMP25 C1orf21 RASGRP2 MYL2 OVOL2 CCDC85B RASGRF1 PRSS16 TBX2 PLCB4 GALK1 GUCA1A TBC1D12 SLC22A6 SETBP1 MATN4 ANKRD26 CTCF ZFR EIF2S1 MTX1 PDE4A ARSD ADAM12 SCN2A STXBP5L BICDL1 MBTPS1 SORL1 MYL4 RPA1 EML1 VIPR1 CEP170B FPGS CDK4 HSPBP1 RIPK2 ZBTB25 SERPINB7 TGM1 SPDEF MPHOSPH8 POLR2J PIAS2 EEF1AKMT3 NDRG4 UCN GPR3 ALDH4A1 PTPN4 CTRL TYR PDE10A EFR3B PIK3C2G PSMB4 SPP2 PCYT1B F2RL1 ACVR1B RASGRP3 RIPOR2 CXCL8 SNED1 EIF3I EDNRB PAFAH1B1 PDIA6 SH3GL1 IGFBP5 SEPTIN11 HESX1 COL9A1 AMHR2 P4HA1 NRF1 VGLL1 GALE ZNF76 KXD1 CCR6 NRXN2 PTPRJ PTPN6 COG7 PSD ZMYND8 TMEM115 SLC15A2 CADM1 NEFM GATA2 BAAT PTPRG GPKOW TGIF1 KCNQ2 HLF STK16 SDR39U1 NEMF TREH EMD KHK DDC DDIT3 KIF2A RNF113A MYB PDCD2 WDR82 RPUSD2 ARID3A STX11 ATP2A1 GMFG RHOBTB3 ERGIC3 UGT1A6 SLC49A3 INSIG1 STK11 S100A4 ZNF324 ZNF593 CRHR2 ALAD DPYS ZNF169 NTSR2 RAB1A OPRM1 TNIP1 SLC22A1 IRF5 BCAS1 FGF12 KCNRG CASP9 SP100 RPS15A CSH1 SLC7A4 CNTN5 SLC22A14 IVNS1ABP PPP5C CPA2 PPP6R2 DTNA APBA2 GTPBP1 PLP1 GNPDA1 KIF17 WNT8B CARM1 ATP6V0A1 KLRD1 GYG2 DCBLD2 ACP3 DNAH7 FARP2 EXOSC9 CCNF CCR7 TOP3A LETMD1 TOP3B N4BP3 MAGEB4 VILL ATP2B2 FBXL14 NHEJ1 METTL1 B3GAT3 EVI2B NT5C2 FCGR3B MCC VEGFC KIAA0930 GCNT1 CYP2E1 DRC3 NFATC2IP DHRS12 MPPE1 ADRA1D KYAT1 MMD KLK8 MAN2A1 IFT70B RRAGB PPP1R3A SMPDL3B SZRD1 CASK APEX1 TRPC1 AMMECR1 AGFG2 CRYBG3 HNRNPL RIF1 GZMM IL2RG HAP1 COG4 SPICE1 MAPKAPK3 JAK3 PIGC SETDB1 CR2 CASP1 IRF1 ZBTB17 PRSS12 NXPE3 CDC6 ELF5 EPYC OLFML1 THRA GLRA3 AQP7 VWA5A MCCC2 IGFBP2 CDC14B MMP14 PRKCA MUC3A ZNF710
Column: pmed.0030169.sd002.xls-FU-ref-Ensembl
Caption: with the lowest p-values were selected from fundus ( Dataset S1), lower segment ( **Dataset S2**)  Fundus: Selected Genes(558 KB XLS)  Click here for additional data file

Paper: PMC1475650
